Paper: PMC10703787
Gene lists read by software from the paper's tables and supplementary files (Rummagene). Names were converted to human gene symbols, whatever the organism studied; row order is not kept.

Column: 41416_2023_Article_2477.nxml--Symbol
Caption: ERS as previously described [7]. Briefly, MKS was calculated as the average expression of **1**  Genes and probe sets used to define the MKS and ERSMitosis Kinase Score (MKS)PLK1CDK1BUB1BNEK2TTKMELKPLK4CHEK1AURKAAURKBBUB1PBKEstrogen-related score (ERS)BCL2ESR1PGRSCUBE2
Genes (16): AURKA AURKB BCL2 BUB1 BUB1B CDK1 CHEK1 ESR1 MELK NEK2 PBK PGR PLK1 PLK4 SCUBE2 TTK
